Paper: PMC3308003
Source: Rummagene, which extracts columns of genes from supplementary tables. Genes are given as human symbols even where the study used another organism, and not in the table's order.

Column: 13402_2011_Article_65.nxml--Unnamed_0
Caption: Of the 1,0**5**  Key genes in biological processes associated with colorectal adenoma to carcinoma progression (FDR < 0.10)a–AURKALUMRFC3POLD1SMC1ASUV39H1SPP2TPX2PTGS2PLK1ADH1CC20ORF24
Genes (30): ATOH8, AURKA, BMP7, CACNA2D2, CCL21, CENPH, CLIC3, CTHRC1, ENTPD5, GLYATL1, ID4, ISG15, KLHL18, LY6E, MFAP2, PLSCR3, PRKACB, PTGER4, RETNLB, RGS16, SFRP4, SLC27A5, SLITRK6, TBX3, TCFL5, TIE1, TROAP, UGT1A6, VSIG2, ZNRD2

Column: 13402_2011_Article_65.nxml--Gene_Symbol
Caption: Of the 1,0**5**  Key genes in biological processes associated with colorectal adenoma to carcinoma progression (FDR < 0.10)a–AURKALUMRFC3POLD1SMC1ASUV39H1SPP2TPX2PTGS2PLK1ADH1CC20ORF24
Genes (11): ADH1C, AURKA, LUM, PLK1, POLD1, PTGS2, RFC3, SMC1A, SPP2, SUV39H1, TPX2

Column: 13402_2011_Article_65.pdf-1-PTGER4
Genes (5): CACNA2D2, GLYATL1, ID4, RETNLB, TBX3

Column: 13402_2011_Article_65.pdf-7-Unnamed_2
Genes (9): AURKA, LUM, PLK1, POLD1, RFC3, SMC1A, SUV39H1, TPX2, ZNRD2

Column: 13402_2011_Article_65.pdf-7-SMC1A
Genes (12): ADH1C, AURKA, BCAS4, BMP7, PLK1, PTGS2, RBM38, RFC3, SMC1A, SPP2, SUV39H1, TPX2
